Paper: PMC6986873
Source: Rummagene, which extracts columns of genes from supplementary tables. Genes are given as human symbols even where the study used another organism, and not in the table's order.

Column: elife-49817-fig2-data2.xlsx-Figure_2B-Unnamed_1; elife-49817-fig2-figsupp1-data1.xlsx-Figure_2S1A-Unnamed_1
Caption: ChIP quantification in TRF1F/F MEFs.Related to Figure 2B
Genes (5): ZNF827 TERF1 BRCA1 CHD4 MTA1
